Paper: PMC2939920
Source: Rummagene, which extracts columns of genes from supplementary tables. Genes are given as human symbols even where the study used another organism, and not in the table's order.

Column: v1.xml-Table_1-Unnamed_0
Genes (6): DPT JAG1 SFRP1 IGFBP5 MMP3 CCN2

Column: v1.xml-Table_4-Gene_symbol
Genes (7): SFRP2 IGFBP5 DKK3 SFRP1 MMP3 JAG1 HOXA10
